Paper: PMC9023572
Source: Rummagene, which extracts columns of genes from supplementary tables. Genes are given as human symbols even where the study used another organism, and not in the table's order.

Column: 41419_2022_4745_MOESM5_ESM.docx-1-Antibodies; 41419_2022_4745_MOESM5_ESM.docx-1-Source
Caption: performed as described previously [23]. The sequences of primers were summarized in Supplementary Table **1**  Supplementary table
Genes (10): AKT1, CASP3, CDKN1A, CDX2, EZH2, GAPDH, MMP9, MYC, NR0B2, NR1H4
